Paper: PMC9905256
Gene lists read by software from the paper's tables and supplementary files (Rummagene). Names were converted to human gene symbols, whatever the organism studied; row order is not kept.

Column: v1.xml-Table_1-Siglec_gene
Genes (5): CD33, SIGLEC12, SIGLEC14, SIGLEC16, SIGLEC5

Column: v1.xml-Table_3-Genome-wide_or_other_hypothesis-free_association_studies
Genes (8): CD33, SIGLEC1, SIGLEC11, SIGLEC12, SIGLEC14, SIGLEC15, SIGLEC5, SIGLEC6
